Paper: PMC7128721
Source: Rummagene, which extracts columns of genes from supplementary tables. Genes are given as human symbols even where the study used another organism, and not in the table's order.

Column: main.nxml--Symbol
Caption: in regulating the Th1 and Th2 immune response were downregulated in MERS-CoV infected patients (**Table 4**)  Th1/Th2 cytokines/chemokines genes relative under/over-expressed in the lower respiratory tract of MERS-CoV infected patientsMERS-CoV infected patientsEBI3IL12BIL1RL1IL27TLR4TLR6IL2TNFIRF1IFNGIL13IL25IL4IL5IL10IL6TNFSF4CCL5CCR3GFI1PTGDR2ICOSIL1R1IL9PCGF2CD80IL18IL18R1SOCS5CCR2CD4CXCR3
Genes (32): PTGDR2 EBI3 IL5 IL9 TLR6 CCL5 IL12B IRF1 IL1R1 IFNG CCR3 TNF IL4 SOCS5 IL2 CD80 IL13 IL10 CXCR3 IL18 CD4 ICOS IL18R1 IL25 IL27 IL6 CCR2 IL33R TNFSF4 PCGF2 TLR4 GFI1
